Source: Rummagene, which extracts columns of genes from supplementary tables. Genes are given as human symbols even where the study used another organism, and not in the table's order.

Genes (15): ABCG2 CFTR CYP2A6 CYP2C19 CYP2C9 CYP2D6 CYP3A4 CYP3A5 DPYD EGFR HLA-A IFNL3 NUDT15 RYR1 SLCO1B1
Column: 41467_2026_77389_MOESM3_ESM.xlsx-7_-_Novel_SNVs_in_PGKB-Unnamed_6

Genes (16): ABCG2 CACNA1S CFTR CYP2A6 CYP2C19 CYP2D6 CYP3A4 CYP3A5 CYP4F2 DPYD HLA-A HLA-B RYR1 SLCO1B1 TPMT VKORC1
Column: 41467_2026_77389_MOESM3_ESM.xlsx-8_-_LoF_in_PGKB-Unnamed_7

Genes (188): AADAC ACOT1 AGAP9 AKAP17A AMY2A ANTXRL ANXA8L1 APOBEC3B ASMTL ATAD3C CATSPER2 CCL3L3 CCL4L2 CD99 CDK11A CELA3A CFC1 CFHR1 CFHR3 CFHR4 CHST5 CKMT1B CLCNKB CLPS CRLF2 CSF2RA CSH1 CSH2 CTAGE8 CYP2A6 CYP2E1 DDT DDTL DDX3Y DEFB103A DEFB103B DEFB104A DEFB104B DEFB105A DEFB105B DEFB106A DEFB106B DEFB107A DEFB109B DEFB130B DEFB4A DEFB4B DUSP22 ERVV-1 FAHD2B FAM25C FAM25G FAM86B2 FAM90A1 FAM90A20 FAM90A5 FCGR2C FCGR3A FOXD4 FOXD4L1 GH2 GOLGA8H GPR42 GPRIN2 GSTT2 GSTT2B GSTT4 H2BW1 H3-7 HLA-A HLA-DRB1 HLA-DRB5 HSPA6 IL3RA KIR2DL1 KIR2DL4 KIR3DL1 KRTAP2-3 KRTAP2-4 KRTAP4-16 KRTAP4-8 KRTAP4-9 KRTAP9-3 KRTAP9-6 LCE1D LCE3A LCE3B LCE3D LCE3E LILRA6 MBD3L2 MBD3L3 MBD3L4 MICA MRGPRX1 MUC20 NAT8 NBPF1 NOTCH2NLR NPIPA1 NPIPB5 NPY4R NUTM2B NUTM2E OR1D5 OR2T27 OR2T3 OR2T34 OR4C6 OR4K3 OR4K5 OR4M2B OR4N2 OR51A2 OR52E8 OR5P2 P2RY8 PDPR POTEB3 POTED POTEH POTEJ PPIAL4A PPIAL4D PPIAL4F PPIAL4H PPP2R3B PRAMEF1 PRAMEF11 PRAMEF13 PRAMEF14 PRAMEF15 PRAMEF33 PRAMEF5 PRAMEF8 PRSS1 PRSS2 PSG1 PSG2 PSG6 PSG7 PSG8 PSPN PWP2 RHD RIMBP3B RNASE3 RRP7A RUMY3 SCART1 SIGLEC14 SLC25A6 SPAG11B SPANXB1 SPATA31A3 SPDYE12 SPDYE16 SPDYE18 STRC SULT1A1 SYCE1 SYT15 TAS1R3 TAS2R19 TAS2R43 TAS2R46 TBC1D3B TBC1D3G TBC1D3H TBC1D3I TP53TG3 TRIM49 TRIM49C TRIM64B UBTFL1 UGT2B17 UGT2B28 USP17L1 USP17L3 USP17L4 USP17L8 USP9Y UTY VCY VCY1B ZDHHC11B ZNF705G ZNF92
Column: 41467_2026_77389_MOESM3_ESM.xlsx-9_-_Genes_by_CNV-9_-_Genes_completly_DELeted_and_or_DUPlicated_by_CNVs_Lof_pLI_was_annotated_with_gnomad_v4_1_see_Methods

Paper: PMC13642253
